Paper: PMC13809556
Source: Rummagene, which extracts columns of genes from supplementary tables. Genes are given as human symbols even where the study used another organism, and not in the table's order.

Column: Table1.xlsx-Sheet1-gene
Genes (8): CCR1, CLDN18, GAPDH, IL1B, IL6, OCLN, TJP1, TNF
